Paper: PMC11894919
Source: Rummagene, which extracts columns of genes from supplementary tables. Genes are given as human symbols even where the study used another organism, and not in the table's order.

Column: LIV-45-0-s001.docx-0-Transitions
Genes (5): DCX, F2, F3, HYCC1, LTA
